Paper: PMC11752992
Gene lists read by software from the paper's tables and supplementary files (Rummagene). Names were converted to human gene symbols, whatever the organism studied; row order is not kept.

Column: MDS-40-163-s001.docx-0-ID
Genes (10): C6, C5, PLAC8, C4A, C3, C7, C12orf57, SUPT20H, C9, C2
